Paper: PMC6607253
Gene lists read by software from the paper's tables and supplementary files (Rummagene). Names were converted to human gene symbols, whatever the organism studied; row order is not kept.

Column: ol-18-02-1713.nxml--TF
Caption: was performed using DAVID. The enrichment results of the interested modules are presented in **Table II**  Functional annotation of the molecule of interestARHGAP6FHL1LDB2MZB1FCRL5ENSG00000224220.1HS3ST1LYPD1CCNE1B3GNT3ARHGEF16FUT3CHEK2RHPN1-AS1TONSLCFAP52PACRGC1orf158ALS2CR11SGO2ENSG00000232615.4DTLTRAIPNUSAP1DOK2SPL1NLRC4
Genes (19): ATF6, BACH2, FOXI1, HNF4A, HSF2, JUN, LHX3, MEIS1, NF1, NFE2, PAX3, PAX4, RFX1, SOAT1, SP1, STAT3, STAT5B, ZEB1, ZIC1

Column: ol-18-02-1713.nxml--Hub_gene
Genes (23): ARHGAP6, ARHGEF16, B3GNT3, CATSPERT, CCNE1, CFAP107, CFAP52, CHEK2, DOK2, DTL, FCRL5, FHL1, FUT3, HS3ST1, LDB2, LYPD1, MZB1, NLRC4, NUSAP1, PACRG, SGO2, TONSL, TRAIP
